Paper: PMC7932918
Gene lists read by software from the paper's tables and supplementary files (Rummagene). Names were converted to human gene symbols, whatever the organism studied; row order is not kept.

Column: 41375_2020_961_MOESM1_ESM.docx-0-ASXL1
Caption: Efficacy endpoints from the MDS-005 trial were analyzed according to gene mutation status [**1**]  Supplementary Appendix
Genes (7): BRAF BCOR CALR CBLB BCORL1 CEBPA CBL

Column: 41375_2020_961_MOESM1_ESM.docx-0-CRBN
Caption: Efficacy endpoints from the MDS-005 trial were analyzed according to gene mutation status [**1**]  Supplementary Appendix
Genes (7): DDX41 ETV6 CSF1R CSF3R DNMT3A CSNK1A1 EZH2

Column: 41375_2020_961_MOESM1_ESM.docx-0-FLT3TKD
Caption: Efficacy endpoints from the MDS-005 trial were analyzed according to gene mutation status [**1**]  Supplementary Appendix
Genes (7): GATA2 GNB1 GNAS IDH2 GATA1 IDH1 HRAS

Column: 41375_2020_961_MOESM1_ESM.docx-0-JAK1
Caption: Efficacy endpoints from the MDS-005 trial were analyzed according to gene mutation status [**1**]  Supplementary Appendix
Genes (7): KRAS JAK2 JAK3 KMT2A KDM6A MAP2K1 KIT

Column: 41375_2020_961_MOESM1_ESM.docx-0-MPL
Caption: Efficacy endpoints from the MDS-005 trial were analyzed according to gene mutation status [**1**]  Supplementary Appendix
Genes (7): NPM1 MYD88 PML NOTCH1 PTEN NRAS PHF6

Column: 41375_2020_961_MOESM1_ESM.docx-0-PTPN11
Caption: Efficacy endpoints from the MDS-005 trial were analyzed according to gene mutation status [**1**]  Supplementary Appendix
Genes (7): RAD21 SETBP1 SMC3 SRSF2 SMC1A RUNX1 SF3B1

Column: 41375_2020_961_MOESM1_ESM.docx-0-STAG2
Caption: Efficacy endpoints from the MDS-005 trial were analyzed according to gene mutation status [**1**]  Supplementary Appendix
Genes (7): U2AF2 TP53 ZRSR2 TET2 WT1 U2AF1 STAT3
